Paper: PMC7906186
Gene lists read by software from the paper's tables and supplementary files (Rummagene). Names were converted to human gene symbols, whatever the organism studied; row order is not kept.

Column: aging-13-202295-s003.xls-SE-Supplementary_Table_2_Alternative_splicing_events_related_to_ESRP1
Caption: alternative 3′ss exon(A3SS), retained intron (RI), and mutually exclusive exons (MXEs) (Figure 4A and **Supplementary Table 2**)
Genes (104): MYL6, HMOX2, ABCC1, ARHGEF11, HNRNPL, SUGP2, BAIAP2, DNM1, ARHGEF10L, UPF3B, FLNB, EPB41, CD44, SUN1, DNMT3B, ANXA6, GCNT2, SLK, SCAMP3, TMEM14C, DENND5B, CDKL5, ACLY, BCS1L, BCAP29, NF2, SULF2, CENPK, ARL16, GPCPD1, ACTN4, TMEM63B, ECT2, VEGFA, ZNF267, INF2, EIF4G1, MGME1, RAC1, FN1, MPZL1, ARFIP1, ATP11C, ACTR3B, TUFT1, PLEKHA1, SMPD4, FNBP1, AKAP9, ENAH, DOT1L, ARMC10, CKMT1A, STX2, GSE1, FLNA, DST, SCARB1, TCEA1, KIF13A, OSBPL3, NAP1L4, FMNL2, NFYA, EXOC7, MAGI1, TSC2, CSNK1D, SLC25A14, TRA2B, ARHGEF40, STAG2, PICALM, PBX1, POM121C, VPS29, DOCK3, MYO1B, LOC102724594, ADAM15, ARHGAP17, HNRNPR, USO1, DNM2, NUMA1, PRC1, PCYT2, DEAF1, HNRNPA1, APLP2, COL16A1, LENG8, CLK2, RPS24, PSMB3, CTNND1, FGFR2, SPTAN1, LAS1L, FGFR3, CARM1, WSB1, CEP20, CTTN

Column: aging-13-202295-s003.xls-A5SS-Unnamed_0
Caption: alternative 3′ss exon(A3SS), retained intron (RI), and mutually exclusive exons (MXEs) (Figure 4A and **Supplementary Table 2**)
Genes (14): CSNK1A1, KAT6B, VPS28, ADAM15, HDAC6, PLEKHG3, PCYT2, HNRNPH3, CRK, ARHGEF11, LTAP1, GSN, CARS1, GCNT2

Column: aging-13-202295-s003.xls-A3SS-Unnamed_0
Caption: alternative 3′ss exon(A3SS), retained intron (RI), and mutually exclusive exons (MXEs) (Figure 4A and **Supplementary Table 2**)
Genes (10): PKD1, FGFR1, CYB561A3, NBPF12, RBFOX2, ATP5IF1, MAGED4B, CKMT1B, COX4I1, SMPD4

Column: aging-13-202295-s003.xls-MXE-Unnamed_0
Caption: alternative 3′ss exon(A3SS), retained intron (RI), and mutually exclusive exons (MXEs) (Figure 4A and **Supplementary Table 2**)
Genes (28): AP3S1, METTL15, ABCC1, QTGAL, ARMC10, FGFR2, CD44, ACTN4, EYA4, MPDU1, ADAM15, FNBP1, TADA2A, CTNND1, CEP20, USP35, SUGP2, HNRNPL, PCYT2, GALNT7, DNM2, HNRNPR, LAS1L, DEAF1, FGFR3, EXOC7, ZNF451, NPIPA8

Column: aging-13-202295-s003.xls-RI-Unnamed_0
Caption: alternative 3′ss exon(A3SS), retained intron (RI), and mutually exclusive exons (MXEs) (Figure 4A and **Supplementary Table 2**)
Genes (15): EYA4, CLK2, CUL7, LENG8, ATP5IF1, HEXD, CBS, DNM2, PRAME, FGFR3, IKBKB, ARHGEF11, WSB1, SRSF6, USP21
